Paper: PMC8687567
Gene lists read by software from the paper's tables and supplementary files (Rummagene). Names were converted to human gene symbols, whatever the organism studied; row order is not kept.

Column: pntd.0010029.s004.xlsx-S2_Table-Table_S2_Summary_of_the_770_transcribed_variants_in_the_targeted_genes; pntd.0010029.s003.xlsx-S1_Table-Table_S1_Genes_targeted_for_deep_resequencing_in_leprosy_per_se
Caption: PolyPhen2 HDIV, PolyPhen2 HVAR, LRT and Mutation tester with the CADD score reported separately (**S2 Table**)  Summary of the 770 transcribed variants in the targeted genes.(XLSX)  Click here for additional data file
Genes (32): CDSN, RMI2, PSORS1C1, CDH18, PSORS1C2, SNX20, IL18R1, COX4I1, LACC1, IL23R, ADO, IL33R, TNFSF8, TNFSF15, RIPK2, BCL10, NOD2, IL12RB2, TLR1, CCDC88B, PRKN, BHLHE40, BATF3, SIGLEC5, IL12B, TNF, LRRK2, CCDC122, PACRG, IL18RAP, LTA, EGR2
